Source: Rummagene, which extracts columns of genes from supplementary tables. Genes are given as human symbols even where the study used another organism, and not in the table's order.

Genes (17): CCNE2, CEP55, COL11A1, COL5A2, CYP27C1, E2F8, ERO1A, EZH2, FBXO32, KIF14, LGR4, MINAR1, PPFIA4, PRR11, SCN8A, STIL, TOP2A
Column: Table1.DOCX-1-Genes
Caption: Click here for additional data file

Paper: PMC10686231
